Paper: PMC13695829
Gene lists read by software from the paper's tables and supplementary files (Rummagene). Names were converted to human gene symbols, whatever the organism studied; row order is not kept.

Column: CTM2-16-e70880-s007.xlsx-Table_S1_tartget_gene_logrankp-Table_S1_Prognostically_significant_genes_among_the_upregulated_candidates_in_ccRCC
Genes (179): FSCN1, IDO1, ITGA5, P4HA1, NNMT, TAP1, OSMR, CD8A, CP, ENPP3, C3, TYMP, FABP5, PSMB10, DDIT4, COL1A1, IL20RB, EMP3, TYMS, PRC1, CD300A, EGLN3, FABP7, SLC43A3, SLC2A1, FBXL16, CCL20, LAMA4, LST1, BIRC3, ST8SIA4, LGALS1, KRABD3, EHD2, SHMT2, PHKA2, ACTG2, LY86, TCF4, HK2, LAPTM5, VASH1, ELMO1, ALDOC, YEATS2, FJX1, HES4, STC2, BTN3A1, EVI2B, PLIN2, PLEKHO1, NMB, RNASET2, COL8A1, YBX3, LHFPL2, SLC38A1, PFKP, TOX2, CD247, COL6A2, CYP2J2, SPINK13, LCP1, CTHRC1, PFKFB4, SEMA5B, KISS1R, CDCA2, CD70, FCGR2A, COL5A2, GAL3ST1, IL10RA, TRIB3, VCAN, IGFBP3, SCARB1, TGFBI, SEZ6L2, RHBDF2, HILPDA, STMN3, PXDN, CD3D, NCKAP1L, MALL, ANGPTL4, UHRF1, CSPG4, TIMP1, CD1D, ITGB2, IRX3, SLC2A3, CX3CR1, C5orf46, OLFML2A, STAMBPL1, CDH13, INHBB, ABCC3, SAP30, ARHGDIB, RUNX3, BCAT1, MSC, MMP9, ZNF395, SH2B3, COL23A1, ESM1, PLA2G7, CXCR4, SCGN, SPAG4, SLC17A4, PNMA2, RASSF2, MLKL, LY96, PMEPA1, CA9, VIM, KSR1, NETO2, HLX, FXYD5, PTHLH, CCND1, TMEM44, IFI16, PYGL, VWF, FABP6, IFI44, HEY1, SLC1A3, ABCA1, PPP1R18, TMEM45A, BHLHE41, APBB1IP, HCLS1, ENO2, TOP2A, PRDM1, COXFA4L2, PGF, DOC2A, P2RY8, SEL1L3, PLOD2, NOL3, TNFAIP6, LOX, CD52, CORO1A, VEGFA, ANGPTL2, RAC2, SLC15A4, AHNAK2, CYBB, APOC1, HSPA6, CAV1, P2RX7, TRIM9, BTN3A2, SPARC, ABCG1, DOCK2, ISG20, ERO1A, SCD, ADM, NUSAP1

Column: CTM2-16-e70880-s010.xlsx-qRT-PCR-Unnamed_1
Genes (10): AKT1, PDK1, PTEN, WT1, SHOX2, MIXL1, MTOR, ACTB, NKX2-5, PIK3CA

Column: CTM2-16-e70880-s006.xlsx-Sheet1-Unnamed_1
Genes (6): WWP2, MIXL1, PTEN, WT1, SHOX2, NKX2-5
